Paper: PMC12889183
Source: Rummagene, which extracts columns of genes from supplementary tables. Genes are given as human symbols even where the study used another organism, and not in the table's order.

Column: iovs-67-2-16.nxml-Table_1-Gene
Genes (20): BMP2, CACNA1D, CACNA2D1, CCND2, FGF18, FZD8, GADD45G, MFN1, MFN2, MT-ND1, MT-ND6, NGFR, NRF1, OPA1, PLCG2, PTGER3, PTGFR, TCF7, TFAM, WNT11
